Paper: PMC5392300
Gene lists read by software from the paper's tables and supplementary files (Rummagene). Names were converted to human gene symbols, whatever the organism studied; row order is not kept.

Column: oncotarget-08-17960-s002.docx-0-Gene
Caption: PUMR/PMR and considered a cut-off of 3-fold as a positive hit for further validation (**Supplementary Table 1**)
Genes (156): ABI1 ADGRB2 ADRB3 AGTR2 ALPK3 ARAF AURKA AVPR2 BCKDK BTK BUB1 CALCA CAMK2B CAMKK2 CARD10 CASK CCR2 CCR6 CCR9 CDADC1 CDC7 CDK11A CDKN3 CERT1 CHRM3 CINP CNKSR1 CNR2 CSF1R CSNK1A1 CSNK1G3 CX3CR1 CXCL12 CXCR3 CXCR5 DDR2 DGKE DGKI DGKQ DGKZ DRD1 DUSP4 DYRK3 EIF2AK2 EPHA4 EPHA7 EPHB6 FASTK FGR FLT4 FPR3 FZD9 GALK1 GCK GIT2 GLP1R GNAI1 GNAI3 GNB4 GPR174 GRK1 GRK3 GRK4 GUCY2D HASPIN IP6K3 ITK JAK1 JAK2 KALRN KSR2 LATS2 LYN MAGI3 MAP2K1 MAP3K1 MAP3K10 MAP3K12 MAP3K13 MAP3K2 MAP3K7 MAP3K8 MAPK4 MAPKAPK3 MARK2 MAST3 MATK MERTK MPP2 MVD MYLK MYO3A MYO3B NEK11 NEK7 NME1 NPR1 PDGFRA PFKFB4 PFKL PHKG1 PITPNM3 PKIB PKN3 PLK1 PLK2 PLK3 PMVK PPP2CB PRKCB PRKD3 PRKG2 PRP4K PRPS1 PRPS1L1 PTK2 PTPRJ PXK RAPGEF3 RET RIOK1 RIPK3 RPS6KA1 RPS6KA3 RPS6KA4 RPS6KB1 SCYL3 SMAD7 SMG1 SPA17 SQSTM1 SRC STK26 STK38L STRADA SYK TEX14 TGFBR2 TJP2 TLK1 TLR3 TLR4 TLR6 TNK2 TRAT1 TRIB2 TSKS TSSK2 TSSK3 TWF1 ULK2 VRK1 WEE1 WIF1 XYLB YES1
